Paper: PMC13205605
Gene lists read by software from the paper's tables and supplementary files (Rummagene). Names were converted to human gene symbols, whatever the organism studied; row order is not kept.

Column: ADVS-13-e13246-s005.xlsx-Sheet1-Table_S2_Average_expression_of_each_gene_in_six_dynamic_patterns
Genes (1623): AAMDC, AATF, ABCE1, ABHD12, ABRACL, ABT1, ACADVL, ACLY, ACP1, ACSL3, ACSL4, ACSL5, ACTG1, ACTR3, ADAMTS12, ADGRF5, ADI1, ADISSP, AGTRAP, AHCY, AHCYL1, AHNAK, AHNAK2, AHSA1, AIMP1, AK6, AKAP12, AKR1B1, AKR1C1, AKR1C2, AKR1C3, AKR7A2, ALDH3A2, ALDOA, ALG3, ALG5, AMD1, AMZ2, ANAPC15, ANAPC16, ANKH, ANKRD11, ANKRD28, ANP32A, ANP32B, ANP32E, ANPEP, ANTKMT, ANXA2, ANXA5, AOPEP, AP1S1, AP2B1, AP3S1, APEX1, APH1A, APLP2, APOC1, APOE, APRT, AQP3, AREG, ARF1, ARF6, ARG2, ARHGAP11A, ARHGAP18, ARHGDIA, ARL2, ARL3, ARL4A, ARL5A, ARL6IP4, ARL6IP5, ARPC1A, ARPC2, ARPC5L, ARRDC1, ARRDC3, ASNS, ASPH, ATAD3A, ATAD3B, ATF4, ATG3, ATOX1, ATP1A1, ATP2A2, ATP5F1B, ATP5F1D, ATP5F1E, ATP5MC1, ATP5MC2, ATP5MC3, ATP5ME, ATP5PB, ATP5PD, ATP6V0E2, ATRAID, AUP1, AURKA, AURKAIP1, AURKB, AXL, B2M, BABAM1, BAD, BAG2, BAIAP2, BANF1, BASP1, BAX, BAZ1B, BBLN, BCAP31, BCAS4, BCAT1, BCCIP, BCKDK, BCL2L1, BCL2L12, BCL7C, BCLAF1, BDP1, BEST1, BEX3, BID, BIN1, BIRC5, BLVRB, BNIP3L, BOD1, BOLA3, BRD2, BRI3, BRIX1, BRMS1, BSG, BST2, BTF3, BTG1, BTG3, BZW1, C11orf24, C11orf58, C12orf57, C12orf75, C19orf33, C19orf53, C1D, C1QBP, C6orf62, C8orf33, CA12, CACYBP, CADM1, CALD1, CALM1, CALM2, CALM3, CAMLG, CANX, CAPN2, CAPNS1, CAPZA1, CARD16, CARHSP1, CASP1, CAST, CAV1, CAV2, CAVIN1, CBX1, CBX3, CCDC124, CCDC137, CCDC34, CCDC59, CCDC85B, CCDC86, CCDC90B, CCN1, CCN2, CCNA2, CCNB1, CCNB2, CCND1, CCND3, CCNG1, CCS, CCT2, CCT4, CCT5, CCT6A, CD151, CD163L1, CD24, CD320, CD33, CD44, CD55, CD59, CD63, CD9, CDC20, CDC25B, CDC26, CDC42, CDC42EP1, CDC6, CDCA3, CDCA4, CDCA7, CDK1, CDK2AP2, CDK4, CDK6, CDKN1A, CDKN3, CDT1, CDV3, CENPA, CENPE, CENPF, CENPK, CENPN, CENPV, CENPW, CEP15, CES1, CETN2, CFAP97, CFDP1, CFL1, CHAF1A, CHAMP1, CHCHD1, CHCHD10, CHCHD3, CHCHD4, CHCHD7, CHD4, CHID1, CHLSN, CHMP2A, CHMP4A, CHMP4B, CHPT1, CIAO2A, CIRBP, CISD1, CISD3, CKAP4, CKLF, CKS1B, CKS2, CLEC11A, CLIC1, CLIC4, CLMP, CLNS1A, CLPP, CLSPN, CLTA, CLTC, CLU, CMBL, CMC2, CMTM8, CNBP, CNN3, CNOT7, CNOT9, COA1, COA3, COA4, COA6, COL1A1, COL6A1, COL6A2, COL6A3, COMMD7, COMT, COMTD1, COPE, COPRS, COPS3, COPS5, COPS6, COPS8, COPS9, CORO1B, COTL1, COX14, COX20, COX4I1, COX6A1, COX7B, COX7C, COX8A, CPED1, CPNE1, CPNE3, CRADD, CRELD2, CSDE1, CSNK2B, CST3, CTBP2, CTDNEP1, CTNNA1, CTNNBIP1, CTSB, CTSC, CTSD, CTSZ, CTTN, CUEDC2, CUL4A, CUTA, CWC15, CWC27, CXCL2, CXCL8, CYB561, CYB5A, CYB5B, CYBA, CYC1, CYCS, CYRIB, CYSRT1, DAXX, DAZAP1, DBI, DCAF13, DCN, DCTPP1, DCUN1D5, DCXR, DDIT4, DDRGK1, DDT, DDX1, DDX18, DDX21, DDX39A, DDX3X, DDX46, DDX54, DEF8, DEK, DENR, DEPDC1, DGAT1, DHCR7, DHX15, DIMT1, DIO2, DKC1, DKK1, DMKN, DNAJB11, DNAJC1, DNAJC15, DNAJC19, DNAJC2, DNAJC7, DNAJC9, DNMT1, DNPEP, DNPH1, DPM2, DRAP1, DST, DTYMK, DUSP1, DUSP23, DUSP4, DUT, DYNC1H1, DYNC2I2, DYNLL1, DYNLRB1, E2F1, E2F4, EBNA1BP2, EBP, ECH1, ECHS1, EEF1A1, EEF1D, EEF1E1, EEF2, EGFLAM, EHD2, EI24, EID3, EIF1, EIF1AX, EIF2A, EIF2AK4, EIF2D, EIF2S2, EIF2S3, EIF3A, EIF3B, EIF3D, EIF3E, EIF3F, EIF3J, EIF4A1, EIF4A2, EIF4E, EIF4EBP1, EIF4G1, EIF4G2, EIF4H, EIF5A, EIF5B, EIF6, ELL2, ELOC, EMC3, EMC4, EMC6, EMC8, EMG1, EMP1, EMP2, EMP3, ENAH, ENO1, ENOPH1, EPHB6, EPHX1, ERCC1, EREG, ERGIC2, ERGIC3, ERH, ERP29, ERRFI1, ESD, ESRRA, ETHE1, EVA1A, EXOSC3, EXOSC4, EXOSC8, EXOSC9, EZR, F10, F2R, F3, FAAP20, FABP5, FADS1, FAM133A, FAM174C, FAM177A1, FAM204A, FAM234A, FAM241A, FAM89B, FARSA, FASN, FAU, FBL, FDPS, FDX1, FEN1, FEZ2, FGF13, FHL2, FIBP, FJX1, FKBP2, FKBP3, FKBP4, FKBP5, FLNA, FLNB, FLOT1, FN1, FOS, FOSL1, FOXC2, FOXM1, FSCN1, FTH1, FTL, FTSJ1, FUCA2, FUNDC1, FUS, FXYD5, G6PD, GADD45B, GADD45GIP1, GAPDH, GAR1, GCHFR, GCLM, GCSH, GDF15, GEMIN6, GET3, GGCT, GINS2, GLA, GLIPR1, GLRX, GLRX5, GLS, GLUL, GMNN, GMPS, GNAI3, GNAS, GNB2, GNG11, GNG12, GNG5, GNL2, GNL3, GOLM1, GPANK1, GPATCH4, GPC1, GPX4, GPX8, GRN, GSN, GSS, GSTP1, GTF2A2, GTF2F2, GTF3A, GTF3C6, GYPC, H1-2, H2AC25, H2AC6, H2AJ, H2AZ1, H2AZ2, H2BC21, H2BC5, H3-3A, H3-3B, H4C3, HACD3, HAUS1, HAX1, HBE1, HCCS, HCFC1R1, HDAC2, HDDC2, HDGF, HDLBP, HEBP2, HELLS, HES1, HES4, HES6, HEXIM1, HHIP, HIF1A, HIKESHI, HINT2, HLA-A, HLA-B, HLA-C, HLA-E, HM13, HMBS, HMGA1, HMGB1, HMGB2, HMGB3, HMGN2, HMGN3, HMGN5, HMOX1, HNRNPA0, HNRNPA1, HNRNPA2B1, HNRNPA3, HNRNPAB, HNRNPC, HNRNPD, HNRNPDL, HNRNPF, HNRNPH1, HNRNPH3, HNRNPK, HNRNPM, HNRNPR, HNRNPU, HNRNPUL1, HOMER3, HPCAL1, HPRT1, HSBP1, HSD17B10, HSP90AA1, HSP90AB1, HSP90B1, HSPA14, HSPA8, HSPA9, HSPB1, HSPD1, HSPE1, HSPH1, HTATSF1, HTRA3, HUWE1, IAH1, ICMT, ID1, ID2, ID3, IDH2, IER2, IER3IP1, IFI16, IFI27, IFI27L2, IFI44, IFITM2, IFITM3, IFNGR2, IFRD2, IGBP1, IGFBP4, IGFBP6, IGFBP7, IKBIP, IL18, IL32, IL6ST, IL7R, ILF2, IMPA2, IMPDH2, ING2, INO80C, INSIG1, IRAK1, IRX2, ISCU, ISG15, ISOC2, ITGA3, ITGAE, ITGB1BP1, ITGB3BP, ITM2B, ITPA, JAGN1, JPT1, JTB, JUN, KCNMA1, KDELR2, KGD4, KIF5B, KLF6, KNSTRN, KPNA2, KPNB1, KRT10, KRT18, KRT7, KRT75, KRT8, KXD1, LAGE3, LAMP2, LAMTOR1, LAMTOR4, LARP1, LARP6, LARS1, LASP1, LCP1, LDHB, LGALS1, LGALS3, LGALS3BP, LLPH, LMAN1, LMNA, LRPAP1, LRR1, LRRC59, LRRFIP1, LSM1, LSM10, LSM12, LSM2, LSM3, LSM4, LSM5, LSM6, LSM7, LTAP1, LTV1, LUC7L3, LY6E, LY6K, LYAR, LYPLA1, LYSMD2, MACROH2A1, MAD2L1, MAGEA12, MAGEA3, MAGEC2, MAGOH, MAGOHB, MALSU1, MANF, MAP1B, MAP1LC3B, MAP4, MAP7D1, MAP7D3, MAPKAPK3, MARCKS, MARCKSL1, MBNL1, MBOAT2, MCL1, MCM3, MCM4, MCM7, MCMBP, MCRIP1, MCRIP2, MCTS1, MCUB, ME1, MED10, MED28, MEST, METAP2, METRN, METTL21A, METTL5, METTL9, MFGE8, MFSD12, MGAT4B, MICOS13, MIDN, MIMS2, MIX23, MKI67, MKKS, MKNK2, MLF2, MLLT11, MMADHC, MMP1, MMP2, MMP24OS, MND1, MORF4L1, MORF4L2, MPG, MPRIP, MPST, MRGBP, MRM2, MRPL11, MRPL12, MRPL13, MRPL14, MRPL15, MRPL17, MRPL18, MRPL19, MRPL20, MRPL21, MRPL22, MRPL23, MRPL24, MRPL27, MRPL28, MRPL3, MRPL32, MRPL33, MRPL34, MRPL37, MRPL4, MRPL42, MRPL43, MRPL47, MRPL48, MRPL51, MRPL54, MRPL57, MRPL58, MRPL9, MRPS12, MRPS15, MRPS18B, MRPS18C, MRPS23, MRPS25, MRPS26, MRPS27, MRPS30, MRPS34, MRPS35, MRPS5, MRPS7, MRTO4, MSANTD3, MSL3, MSN, MT-ATP6, MT-CO1, MT-CO2, MT-CO3, MT-CYB, MT-ND2, MT-ND4, MT-ND4L, MT-ND6, MT1E, MT1X, MT2A, MTCH1, MTDH, MTHFD1L, MTIF2, MTIF3, MTLN, MXD4, MYBL2, MYC, MYDGF, MYEOV, MYH9, MYL6, MYL6B, MYO19, MZT2A, MZT2B, N4BP2L2, NAA15, NAA20, NAA38, NAA50, NABP1, NABP2, NACA, NAE1, NAMPT, NARS1, NASP, NAXE, NCBP2AS2, NCOR1, NDRG1, NDUFA1, NDUFA2, NDUFA5, NDUFAB1, NDUFAF2, NDUFAF3, NDUFAF4, NDUFAF8, NDUFB1, NDUFB10, NDUFB11, NDUFB2, NDUFB4, NDUFB7, NDUFB8, NDUFC1, NDUFC2, NDUFS8, NDUFV1, NDUFV2, NDUFV3, NEDD8, NEK6, NELFCD, NELFE, NEU1, NFIC, NFKBIA, NHP2, NIP7, NIPA2, NKAP, NME1, NME3, NME4, NME6, NNMT, NONO, NOP10, NOP16, NOP53, NOP58, NPC2, NPEPPS, NPM1, NPM3, NPTX2, NQO1, NREP, NRGN, NSA2, NSMCE1, NSMCE4A, NSRP1, NT5C, NT5C3B, NT5DC2, NTMT1, NUCB2, NUCKS1, NUCLEOLIN, NUDC, NUDT21, NUDT22, NUDT3, NUDT4, NUDT5, NUP58, NUTF2, NXT1, NXT2, OAZ1, OCEL1, OCIAD2, ODC1, OGA, OGDH, ORC6, ORMDL1, ORMDL2, P4HB, PA2G4, PABPC4, PAFAH1B3, PAGE5, PAICS, PAIP1, PAK1, PARL, PARP1, PAWR, PAXX, PBDC1, PBK, PCBD1, PCBP1, PCBP2, PCIF1, PCLAF, PCLO, PCNA, PCNP, PCOLCE, PCOLCE2, PDAP1, PDCD2, PDCD5, PDCD6, PDCD6IP, PDHA1, PDIA6, PDLIM1, PDLIM2, PEF1, PEG10, PELO, PEPD, PERP, PEX39, PFDN1, PFDN2, PFDN4, PFN1, PGAM1, PGK1, PGM2L1, PGP, PGRMC1, PHB1, PHB2, PHF14, PHF19, PHF5A, PHGDH, PHLDA2, PHPT1, PHYH, PIH1D1, PINK1, PIR, PITX1, PKIB, PKM, PLAAT3, PLAT, PLD3, PLEC, PLEK2, PLEKHJ1, PLK1, PLP2, PLSCR1, PLXNA3, PMEPA1, PMP22, PNN, PNPLA2, PNRC1, POLD2, POLDIP2, POLE3, POLE4, POLR1D, POLR1F, POLR1G, POLR1H, POLR2D, POLR2E, POLR2F, POLR2G, POLR2I, POLR2J3, POLR2K, POLR2L, POLR3G, POLR3H, POLR3K, POMP, PON2, POP7, POR, PPDPF, PPIA, PPIB, PPIC, PPID, PPIF, PPIG, PPIL1, PPM1G, PPP1CA, PPP1CC, PPP1R14B, PPP1R35, PPP2CA, PPP4C, PRAF2, PRC1, PRCP, PRDX1, PRDX2, PRDX3, PRDX4, PRDX5, PRELID1, PRELID3B, PRKAR2A, PRKCA, PRMT1, PRMT5, PROCR, PRPS1, PRPS2, PRR13, PRRC2C, PRSS23, PRSS3, PSAP, PSAT1, PSIP1, PSMA1, PSMA4, PSMA5, PSMA7, PSMB2, PSMB3, PSMB5, PSMB8, PSMB9, PSMC1, PSMC3, PSMC3IP, PSMC5, PSMD11, PSMD12, PSMD14, PSMD3, PSMD7, PSME1, PSME2, PSME3, PSMG1, PSMG3, PTBP1, PTCH2, PTDSS1, PTGES2, PTGES3, PTGR1, PTMA, PTMS, PTS, PTTG1, PUS1, PYCR1, PYGB, PYURF, R3HCC1, RAB13, RAB1B, RAB31, RAB34, RAB5C, RAB5IF, RAB9A, RABEPK, RABL6, RAC2, RAD1, RAD21, RAD23A, RAD23B, RAD50, RALY, RAMP1, RAN, RANBP1, RBBP7, RBCK1, RBIS, RBM17, RBM3, RBM39, RBM8A, RBMX, RBMX2, RBPJ, RCC1, RCN2, RETSAT, REX1BD, REXO2, RFC1, RFC3, RFC4, RFXANK, RHBDD2, RHEB, RHOA, RHOB, RHOBTB3, RNASEH1, RNASEH2A, RNASEH2C, RNF114, RNF126, RNF7, RNH1, RNPS1, ROMO1, RPAIN, RPF2, RPIA, RPL10, RPL12, RPL13, RPL13A, RPL14, RPL17, RPL18, RPL19, RPL21, RPL22L1, RPL23, RPL23A, RPL26, RPL26L1, RPL27, RPL28, RPL29, RPL30, RPL32, RPL35A, RPL36, RPL36A, RPL37A, RPL38, RPL39, RPL5, RPL6, RPL7, RPL7L1, RPL9, RPN2, RPS14, RPS15, RPS19BP1, RPS21, RPS23, RPS26, RPS27L, RPS28, RPS3, RPS3A, RPS4X, RPS5, RPS6KB2, RPS7, RPSA, RPUSD1, RRAS, RRM1, RRM2, RRP15, RRP1B, RRP7A, RRP9, RRS1, RSF1, RSL1D1, RSL24D1, RTF2, RTL8C, RTN3, RUVBL1, RWDD1, RWDD4, RXYLT1, S100A10, S100A13, S100A16, S100A2, S100A3, S100A4, S100A6, SAA1, SAC3D1, SARAF, SAT1, SAT2, SBDS, SCAF11, SCAND1, SCARA5, SCD, SCG5, SCML1, SCPEP1, SDCBP, SDF2L1, SDF4, SDHB, SELENOK, SELENOM, SELENOP, SERBP1, SERF2, SERPINB1, SERPINE1, SERPINH1, SET, SF3B6, SFN, SFPQ, SFT2D1, SFXN1, SFXN4, SGO1, SH3BGRL3, SH3KBP1, SHC1, SHCBP1, SHISA5, SIGIRR, SIVA1, SKP1, SKP2, SLBP, SLC16A3, SLC25A19, SLC25A3, SLC25A4, SLC25A5, SLC25A6, SLC2A4RG, SLC30A5, SLC35B1, SLC38A1, SLC38A2, SLC39A1, SLC3A2, SLC66A3, SLC6A6, SLC6A8, SLC7A11, SLC7A5, SLCO4A1, SMAGP, SMARCB1, SMARCE1, SMC1A, SMC2, SMC3, SMC4, SMDT1, SMIM10L1, SMIM12, SMIM15, SMIM29, SMIM3, SMIM30, SMS, SNCA, SNF8, SNRNP25, SNRNP40, SNRNP70, SNRPA1, SNRPB, SNRPC, SNRPD1, SNRPD3, SNRPE, SNRPF, SNRPG, SNU13, SOD2, SORBS3, SOX4, SPAG9, SPANXB1, SPANXC, SPANXD, SPARC, SPART, SPATS2L, SPCS1, SPCS2, SPCS3, SPDL1, SPG21, SPHK1, SPRED2, SPTAN1, SQSTM1, SRD5A3, SREK1IP1, SRGN, SRI, SRM, SRP72, SRP9, SRPX, SRRM1, SRSF1, SRSF10, SRSF11, SRSF2, SRSF3, SRSF4, SRSF6, SRSF7, SRSF9, SS18L2, SSBP1, SSBP4, SSNA1, SSR4, SSRP1, SSU72, STAC2, STAG2, STAU1, STC2, STEAP1, STMN1, STOML2, STX10, SUCLA2, SULT1B1, SUMO2, SUMO3, SURF1, SUZ12, SVIP, SYAP1, SYNCRIP, TACO1, TAF10, TAF7, TAF9, TAGLN2, TAX1BP1, TAX1BP3, TBC1D16, TBCA, TBCB, TBL1XR1, TCEA2, TCEAL4, TCEAL8, TCEAL9, TCERG1, TCF25, TCOF1, TCP1, TECR, TFAM, TFDP1, TFPI2, TFRC, TGFB1, TGFBI, TGFBR2, THAP12, THOC6, THOC7, TIAL1, TIMCC, TIMM10, TIMM13, TIMM17A, TIMM17B, TIMM21, TIMM8A, TIMM8B, TIMM9, TIMP1, TIMP3, TKT, TM4SF1, TM7SF2, TMA16, TMA7, TMBIM6, TMED2, TMED3, TMED9, TMEM106C, TMEM109, TMEM123, TMEM126A, TMEM126B, TMEM147, TMEM156, TMEM160, TMEM167A, TMEM179B, TMEM18, TMEM203, TMEM205, TMEM223, TMEM230, TMEM255B, TMEM256, TMEM258, TMEM97, TMEM98, TMPO, TMSB10, TMSB4X, TMUB1, TNFAIP2, TNFRSF12A, TNPO1, TOLLIP, TOMM20, TOMM22, TOMM40, TOMM7, TOP1, TOP2A, TOR3A, TP53I3, TPD52L2, TPI1, TPM1, TPM3, TPRKB, TPT1, TPX2, TRA2B, TRABD, TRIAP1, TRIB3, TRIM7, TRIP13, TRIP6, TRIR, TRMT10C, TRMT112, TRMT6, TROAP, TSC22D1, TSC22D3, TSPAN13, TSPAN4, TSPO, TSSC4, TTC3, TUBA1A, TUBA1B, TUBA1C, TUBA4A, TUBB, TUBB4B, TUBB6, TUBG1, TXLNG, TXN, TXNDC17, TXNIP, TXNL1, TXNL4A, TXNRD1, TXNRD2, TYMS, TYW3, U2SURP, UBA2, UBA52, UBB, UBC, UBE2A, UBE2C, UBE2D2, UBE2D3, UBE2D4, UBE2E1, UBE2E3, UBE2I, UBE2K, UBE2L6, UBE2M, UBE2N, UBE2S, UBE2T, UBE2Z, UBL4A, UBL5, UBXN1, UCHL5, UCK2, UFC1, UFM1, UPF3A, UPF3B, UQCC2, UQCC3, UQCR10, UQCR11, UROS, USF2, USO1, USP1, USP16, USP9X, UTP18, VAMP8, VAPA, VBP1, VCP, VDAC1, VDAC2, VDAC3, VIM, VSTM2L, VTI1B, WBP11, WBP4, WDR18, WDR43, WDR45B, WDR72, WDR74, WDR77, WSB1, XAGE2, XPOT, XRCC5, YBX3, YDJC, YIF1A, YRDC, YWHAB, YWHAG, YWHAH, YWHAZ, ZBED11, ZC3H15, ZDHHC12, ZDHHC24, ZFP36L1, ZFP36L2, ZNF207, ZNF22, ZNF428, ZNF580, ZNF593, ZNF706, ZNRD2, ZPR1, ZWINT
